Paper: PMC8874282
Source: Rummagene, which extracts columns of genes from supplementary tables. Genes are given as human symbols even where the study used another organism, and not in the table's order.

Column: DataSheet2.xlsx-Table_S3-Unnamed_2
Caption: Click here for additional data file
Genes (995): MPI, ABCC2, DHODH, APOBEC3A, RNASE1, CFTR, UQCRB, CYP3A4, P2RX7, PPARD, CDA, PPOX, CYP19A1, PLCG1, CETP, NCSTN, CYP2C8, LGALS3, PRKAA2, DNMT1, SIRT2, PIP4K2A, CAMK2D, ST3GAL3, GRK6, KCNJ3, GABRD, NR3C1, IDH1, TNNI3, ADORA1, RPS6KA3, GEM, HRH1, LRRK2, CA14, CXCL8, CTSB, SLC6A3, ERBB2, HSPA5, ALDH2, CCNA1, MEN1, AOC3, HRH2, SLC2A4, CCNB3, NQO1, IL2, PDE10A, GABRB2, SCN2A, MAPK12, LNPEP, UBE2I, CD47, ERAP1, NTRK1, SNCA, POLH, ROCK2, JAK3, ADORA3, NOD2, SLC5A11, MMP15, CDK2, EIF2AK2, PLA2G2A, HPSE, ERCC5, KCNQ1, NPY1R, ADORA2B, TNNT2, CYP1A2, CHRNA7, RORA, CYP11B1, NR1H4, EIF4A1, CDK3, CHEK1, PLA2G4A, HTR1A, PRKCH, MGMT, GABRA6, PABPC1, NPC1L1, SCARB1, ATF6, P2RX3, CYP2D6, EZH2, AKR1C2, CHRM2, DAPK2, PIK3CB, RPS6KA5, RGS19, SCN4A, APOBEC3G, GFER, CXCR1, ADRB3, MAPK1, ACE, ACP1, DICER1, OGA, FNTB, PRKCA, CYP17A1, MAG, GCGR, NR1H3, NPC1, PTPN1, UGT2B7, TYR, MPO, ABCC1, ATP5F1B, VIPR1, SLC10A2, UHRF1, SSTR1, LYZ, ALOX12, GABRA3, ADA, SLC28A3, ADRA2C, VEGFA, EP300, AVPR1A, SLC22A11, PAFAH1B2, DIRAS1, TOP1, MMP8, PDGFRB, BCL2A1, PPP1CC, MAP4K5, ACHE, IKBKB, ATAD5, CHRM1, NFKBIA, SLCO1B3, HPGDS, NMUR2, ADAMTS5, AKR1C1, MPG, KDM2A, DHCR7, CTSS, STAT1, KIF11, HDAC8, PHOSPHO1, RET, LYPLA2, ADAM17, VRK1, PTPN11, HSD17B1, TTR, STK17A, USP1, CHEK2, SIX1, KDM4A, RXFP2, USP2, PNMT, PTPRS, ENPP2, PSIP1, PTP4A3, F2, EPHB4, SLC6A2, KCNJ5, BRD4, CDKL1, RUNX1, NUAK1, SLC22A12, NPR1, STK38, CNR2, PDE4D, NPR2, ESRRA, MAPT, ERAP2, GUSB, FABP1, SLC5A4, KLK2, RARA, APOBEC3F, PTBP1, LCK, PTGES, LGALS8, PAK4, AGTR1, CD81, HCAR2, KAT2A, MMP14, HTT, MAPK8, ROCK1, AURKC, LYN, F10, ANO1, UGT3A1, MTNR1A, ABCB1, CDK1, HDAC5, FASN, ADRA2B, PTGER3, SERPINE1, S1PR3, CTSG, GSK3B, SLC22A8, KDM1A, MAP3K5, CXCR2, SREBF2, WRN, PRKCE, HDAC1, CAMK2A, ATP4A, HSF1, LMNA, HSD17B2, MBD2, HSP90AB1, CYBB, MMP12, RBBP8, RAC1, MAPK3, CTBP2, PRMT1, OXSR1, TRPA1, PLA2G2D, PPP2R5A, FBP1, GABRA2, GAPDH, BCL2, TACR2, KARS1, AKR1C4, ATM, PIK3CD, SQLE, IGFBP3, PTPN2, MMP1, ADRA2A, PTPN7, TUBB1, TACR3, STK10, MTNR1B, CSNK2A1, SMARCA4, ELANE, HMGCR, CISD1, PMP22, PRKCG, CAMKK2, KCNH2, GAA, PSEN2, CYSLTR1, PTPRF, BCR, ATG4B, CCNT1, PDE4C, SLC5A1, FH, PIP4K2C, GRM3, IMPDH1, PARP1, FPR1, EIF4H, APP, PRSS2, ABL1, PTGER4, AKR1C3, CYP1B1, CASP1, MMP25, PGF, GNAI1, PTK2, CYP51A1, IGF1R, PREPL, WNT3, CA3, F2R, FOSB, CNR1, PDE5A, GRM4, PRSS1, CTDSP1, PRKCQ, MMP26, SMPD1, CCNB2, RARG, IL1B, PRKACG, PIK3R1, SLCO1B1, GPT, HCRTR1, PLK1, RAPGEF3, BACE2, FABP4, CRHR1, MAPK13, ELAVL1, CSNK1A1, ABHD4, CDK4, MAPK6, TYMP, ILK, SENP1, GMNN, MELK, ALOX5AP, BLM, THPO, JAK2, DLD, HCK, NFKB2, ABCC3, IFNB1, STK26, ESR1, GALK1, SENP8, FGF1, MMP10, CDK5R1, CYP11B2, TXNRD3, CDC25A, KAT2B, PPP5C, PPP3CA, NKX2-5, ANTXR2, SLC16A7, NR1I3, HSPB1, ADCY5, UGT1A7, EPHA2, TBXA2R, SSTR2, P2RY12, HTRA1, GABRB1, KPNB1, MANBA, PRSS3, EBP, DYRK1B, CPB1, FGR, CCNB1, GRIK1, OPRM1, TNFRSF10B, SLC29A1, PRKCZ, RAF1, FLT4, ERN1, FYN, CAMK2B, TPMT, SLK, SERPINA6, PIN1, BACE1, ATP4B, CALM1, GALR3, BCL2L10, PBRM1, BTK, PPARA, GPR183, SLC28A2, PSMB8, AKR1B10, AURKB, QPCT, TXNRD2, PYGM, PRKCI, HSD17B10, GSR, SMO, GRM1, CASP7, PGD, BCL2L2, MAPK14, NGFR, SRD5A1, HKDC1, TNNI3K, PLA2G5, MAP3K8, CCKAR, METAP1, ADRA1D, MAOB, PLK4, PI4K2A, SI, BCHE, PPM1B, FABP3, KDM4E, PTGS1, NEK1, RXRG, PRKN, CDC7, NOS2, RARB, FGFR1, POLI, RXRB, ALK, NPY5R, TMEM37, MC5R, RGS12, RPS6KA2, GRK1, UGT1A4, HYAL1, RAN, DUSP6, MGAT2, ECE2, CAMK1D, SPHK2, CLK1, GLRA1, ATXN2, HSPA8, ODC1, CYP1A1, PTPRB, NR1I2, PLAU, PDE3A, MKNK2, MIF, TNKS2, STAT6, AKR1A1, TOP2A, GNAO1, ARSA, PDE3B, ST6GAL1, HDAC4, SNUPN, CBR1, PON1, ALPI, CBX1, SMN2, GRM5, FNTA, P4HB, MB, PTGER1, PAK5, SLC22A6, STAT3, DRD3, RXFP1, SLC6A5, ADORA2A, DUSP3, HRAS, RGS7, GPBAR1, NAE1, ITK, ENPEP, GSK3A, ITGB5, ADAM10, F3, MAP2K1, KIT, CREBBP, SLC2A2, TLR9, PRKCD, SLCO2B1, WEE1, DRD4, PREP, CHRM5, TNIK, MGAM2, TSHR, CBFB, GABRA4, CCR4, FUCA1, CTRC, PTGDR2, PSEN1, KCNA5, OPRD1, HSP90AA1, AMY1A, SRD5A2, AHR, YWHAG, SIRPA, YARS1, IRAK4, PRKDC, SLC6A4, SORD, STK25, ADCYAP1R1, SMAD2, HDAC7, RGS4, CDC25B, UGCG, PTPN5, IFNG, HDAC11, XDH, PRKACA, POLB, GRK2, KDM4C, SRC, GLS, S1PR1, GLI1, TRA, GABRA1, PTK2B, PSMD14, HK1, NEK2, FTO, FABP5, PTPRC, BAZ2B, PDE4B, PPP1CA, PKN1, FLT1, CDK9, PIM1, NADK, KDM6B, FXN, CAPN1, MDM4, MMP13, CA7, PGR, GSTO1, PSMB5, FUT4, MMP2, AXL, TLR4, GABRG1, HTR2C, CA12, VRK3, CA4, CCKBR, CSNK1E, CYP24A1, UGT1A8, IDE, AKR1B1, CES2, RORB, MYOC, CSNK1G3, APEX1, VCP, SMARCA2, RNASEH1, SSTR3, CELA1, BRAF, APH1A, ELAVL3, UGT1A10, MC4R, L3MBTL1, JAK1, PDE4A, HDAC2, TEK, HIF1AN, CSNK2B, FFAR1, PIK3CG, SLC16A1, GCK, HK2, RIOK2, ALOX15B, RECQL, MBNL1, CGAS, CHRM3, ESRRB, SIGMAR1, QDPR, LDHA, HBB, FGFR2, ABCB11, NOS3, BDKRB2, EPHX2, TSPO, NT5E, MAPK9, IGFBP5, SELL, STS, DAO, SIAE, GPR39, YES1, MGAM, MPHOSPH8, LGALS9, YWHAB, NQO2, VDR, CYP2C19, LGALS4, KCNK9, MET, EZR, MITF, CDK6, CCNE2, PSENEN, CA2, PIK3CA, TARDBP, PAK6, RPS6KA1, UGT2B15, RXRA, NLRP3, UBA2, AMY1B, VRK2, CA5B, MMP3, TDP1, PLAA, TERT, PPARG, LIMK1, DMPK, GPR35, CALCR, ABCC4, PTGER2, TP53, ITPKC, FOLH1, ARG1, PLCG2, NEK6, ABCG2, SMAD3, GLO1, TNNC1, APH1B, MPL, PFKFB3, SIRT1, DPP4, PDE7A, INSR, ALDH1A1, ATIC, TOP2B, HDAC10, PNP, SLC2A1, ALDH5A1, MAP2K6, HCRTR2, AR, NR4A1, NOX1, NAT1, KDM3A, POLK, HSD11B1, GABRP, NPM1, ABHD17B, TNKS, GRM2, NFKB1, RORC, SELP, BRD3, PLA2G10, CTSV, CSNK1G2, KLK7, MC3R, GLA, HDAC6, IDO1, MKNK1, SENP6, PDK1, MAOA, HSD17B3, P4HTM, CHRM4, MAPKAPK5, CA6, SLC9A1, CTSL, CCR2, UGT1A1, TBXAS1, LIPE, CYP2E1, MAPKAPK2, PLA2G4B, NPSR1, PDF, PYGL, NR2E3, BCL2L1, GABRB3, GABRG2, ALPG, SUMO1, NOX4, CA9, PLA2G7, RACGAP1, CSF1R, PTAFR, CYP2J2, PIM3, PAFAH1B3, AKT1, FADS1, SSTR4, NR1H2, CSK, FUT7, PDPK1, DYRK1A, CSNK1D, AMY1C, FAAH, HTR6, NEU3, PRCP, ADK, EGLN1, HPGD, ASF1A, CRYZ, CASP6, CCND1, CCR5, TYMS, RPS6KB1, RELA, COMT, MMP16, RGS8, KCNK3, HDAC3, DGAT1, MTOR, METAP2, THRB, CAMK4, MME, LDHB, ZAP70, PTPN22, POLA1, NR0B1, ECE1, FGF2, NOTUM, SLC22A7, ANPEP, GATA4, PDGFRA, DNM1, KLK1, MAP2K2, NEU2, CXCR4, PLG, GPR32, EIF4G1, TAS2R31, DAPK3, CAT, GABRG3, PKM, HSPA1A, CLK2, HTR3A, ALPP, CTRB1, CAMK2G, GABRA5, AVPR1B, EDNRA, CA5A, JUN, SPHK1, PPP2CA, ESR2, CDK5, PAFAH2, AGTR2, DHFR, SULT1E1, SLC5A2, HSD11B2, MYLK, PDE2A, SENP7, PRKCB, ALOX5, PRKD1, AVPR2, CCNA2, BLK, THRA, LTA4H, KCNA3, BMP1, UGT1A3, CSNK2A2, EIF4E, TK1, MAPK10, DAPK1, PRKACB, KCNMA1, AHCY, TXNRD1, SGK1, HDAC9, TACR1, CCNE1, ADRB2, CSNK1G1, PLA2G1B, STK16, HIF1A, HTR2A, CASP3, NPY2R, SCD, MMP9, STK17B, HSD17B14, CYP2C9, PTPN6, KMT2A, GLI2, TTK, LIPG, ALOX15, PTGFR, CYP2A6, SHBG, MCL1, GABRQ, GLI3, STK4, CAMK1G, GBA1, FLT3, ALPL, CA1, LCN2, KCNJ6, CES1, CMA1, MDM2, KDR, SSTR5, GSTP1, TMIGD3, RIN1, CDK16, MMP7, GABRE, EGFR, FEN1, NOS1, ACKR3, RIPK2, TRPM8, CD38, ABAT, TYK2, SAE1, AURKA, PIM2, XIAP, PPIA, OPRK1, SYK, ADAM9, CA13, TFE3, PBK, DRD1, CD22, BAD, LTB4R, G6PD, NFE2L2, BRCA1, CTSD, CLK3, CHUK, CTSK, SELE, TNF, MAPK11, PTGS2, CARM1, CBR3, ACR, STK33, PRKD3, HNF4A
